Paper: PMC2917784
Gene lists read by software from the paper's tables and supplementary files (Rummagene). Names were converted to human gene symbols, whatever the organism studied; row order is not kept.

Column: 7476.nxml--Gene
Caption: ****  SNPs reliably associated with aBMD in genome-wide association studies and analyzed in association with pQCT measures in this current studyRANKLLRP5OPGRANKESR1SOSTMARK3
Genes (7): ESR1, LRP5, MARK3, SOST, TNFRSF11A, TNFRSF11B, TNFSF11
